Source: Rummagene, which extracts columns of genes from supplementary tables. Genes are given as human symbols even where the study used another organism, and not in the table's order.

Genes (16): SLC27A2 RGN ALDH3A1 PFKM CNDP1 PPARA FASN EHHADH GLYCTK HKDC1 ACSL4 FGFR2 GCK GYS1 ACSL1 ACACA
Column: Table1.DOC-0-Gene
Caption: Click here for additional data file

Paper: PMC8712738
